Paper: PMC6718382
Gene lists read by software from the paper's tables and supplementary files (Rummagene). Names were converted to human gene symbols, whatever the organism studied; row order is not kept.

Column: 41467_2019_11929_MOESM4_ESM.xlsx-Table_S1_-_ART_probes_Neonatal-Nearest_gene
Caption: multiple testing, but none in the adult samples (out of total 766,247 probes) (Fig. **1**)  Supplementary Data 1
Genes (129): ACTR3B, ADGRL3, AK2, AKT3, ALG6, ARHGAP32, ARHGEF33, AURKAIP1, BAIAP2, BLK, BSND, C2CD2L, CA7, CETN3, CFAP20, CHRNE, CIRSR, CLIP2, COMMD10, DCTPP1, DLC1, DNAH7, DNAJA1, DOC2B, DQX1, DUSP4, EFHD2, EIF4E3, ELAPOR2, ELFN1, ENY2, EPCAM, ERCC6L2, ETV6, FABP3, FAHD2B, FAM20A, FOXO6, FRK, GLRX3, GOT2, GPAT4, GPC1, GPR21, GREM1, GSTZ1, GXYLT1, HAPLN1, HEBP1, HOXA1, HPF1, HSD17B7, HSPA1L, IAPP, INF2, IRF2BP2, ITGAV, JAZF1, KCTD2, LEP, MACIR, MOB1B, MRPL16, MRPL34, MTPAP, MYC, NAP1L4, NAT2, NDUFAB1, NECAB3, NEGR1, NELL2, NRDC, OR11H1, OR2M5, P2RY14, PABPC1, PIAS1, PLA2G2E, PLA2G4D, PLD4, POLR3K, PPP1R17, PPP1R3G, PPP6R2, PRPS1L1, PRSS16, PRSS50, PSAT1, PTGFR, RAB33B, RBBP4, RFPL3, RFTN1, RNGTT, SEC14L1, SERBP1, SH3GLB1, SHOC2, SKOR2, SLC9D1, SLCO2A1, SNTG2, SPATA19, SPIRE1, SPO11, SPRR2F, TANC1, TIRAP, TJP1, TMED1, TMEM232, TMEM51, TMEM79, TNFSF4, TRIM27, TRIM39, TVP23B, UBE2QL1, WDTC1, YTHDF2, ZC2HC1B, ZC3H12C, ZC3H12D, ZFP36L1, ZNF254, ZNF611, ZNF736, ZNF766

Column: 41467_2019_11929_MOESM10_ESM.xlsx-Sheet1-nearest_gene
Caption: conception, including in placenta40,41 and cord blood40. We carried out a focussed analysis of **7**  Supplementary Data 7
Genes (41): C6orf120, CDKN1C, CMKLR2, DIRAS3, ERLIN2, FAM50B, FANCC, GET1, GNAS, GRB10, HM13, HTR5A, IGF2, IGF2R, L3MBTL1, MAGEL2, MCMBP, MEST, MKRN3, MRPL23, NAA60, NAP1L5, NDN, NNAT, PABPC4, PEG10, PEG3, PGPEP1L, PLAGL1, RB1, RTL1, SMAD5, SNRPN, SNU13, SNURF, SVOPL, TGFBI, ZDBF2, ZIM2, ZNF331, ZNF597

Column: 41467_2019_11929_MOESM6_ESM.xlsx-Table_S3_-_ART_DMRs_Neonatal-nearest_gene
Caption: Supplementary Data 3
Genes (18): APOBEC1, BNC2, CETN3, CHRNE, COMTD1, DOC2B, FABP3, GNG13, HSPA1L, NECAB3, PRDM8, PRSS16, RAB33B, RANBP17, TMEM18, TRIM39, ZFYVE28, ZNF503

Column: 41467_2019_11929_MOESM8_ESM.xlsx-Table_S5_-_Estill_450K_DMPs-nearest_gene
Caption: dataset previously published by Estill et al. that was acquired using the Illumina Infinium HumanMethylation4**5**  Supplementary Data 5
Genes (14): C2CD2L, CA7, CHRNE, GLRX3, HOXA1, HPF1, HSPA1L, KCTD2, MACIR, MYC, OR11H1, PRSS16, RFTN1, ZNF254

Column: 41467_2019_11929_MOESM5_ESM.xlsx-Table_S2_-_ART_in_Adults-Nearest_gene
Caption: In neonatal blood, we identified **2**  Supplementary Data 2
Genes (16): AGAP1, CHRNE, CLXN, COL5A1, DOC2B, GLI2, HLA-DPA1, INF2, METTL14, NECAB3, PRSS16, RADIL, SLN, SOCS5, TMEM18, ZNF33B

Column: 41467_2019_11929_MOESM7_ESM.xlsx-Table_S4_-_ART_DMRs_Adult-nearest_gene
Caption: 18 DMRs (comprising 106 total probes) were identified in neonatal blood (Fig. 2b) and **4**  Supplementary Data 4
Genes (34): ADAMTS9, ANKMY1, ARSB, ASB16, CCL28, CHRNE, CLXN, CRISP2, DDX18, DLL4, FSCN2, IL32, IZUMO2, MSX1, PAPLN, PCDHB7, PCDHGA1, PCDHGA10, PCDHGA12, PCDHGA2, PCDHGA5, PCDHGA9, PCDHGB1, PCDHGB3, PRSS16, RANBP17, RPH3AL, SCAND3, SLC25A2, TMEM18, TSPAN4, ZNF165, ZNF33B, ZSCAN23
